Paper: PMC7764464
Gene lists read by software from the paper's tables and supplementary files (Rummagene). Names were converted to human gene symbols, whatever the organism studied; row order is not kept.

Column: cancers-12-03683.nxml--Unnamed_0
Caption: of IL-18 and soluble p53 levels were associated with increased odds of treatment non-response (**Table 4**)  Associations of baseline cytokine serum levels with non-response to asunercept treatment and corresponding predictive valuesIL-18IFNγCXCL9S100A9IL-1βHMGB1IL-37ActivinFollistatinFollistatin/ActivinBMP7RANKLSoluble P53
Genes (7): TNFSF11, CXCL9, BMP7, IL18, S100A9, IL37, HMGB1
